Paper: PMC8338992
Source: Rummagene, which extracts columns of genes from supplementary tables. Genes are given as human symbols even where the study used another organism, and not in the table's order.

Column: 41598_2021_94732_MOESM3_ESM.xlsx-S2_C0vC1_D12vD24-Table_S2_C0vC1_D12vD24
Caption: morphogenesis”, “regulation of membrane potential”, and “extracellular matrix organization”; Supplementary Fig. S3C, Supplementary Table **S4**  Supplementary Table S2
Genes (61): A2M, ABTB2, ADAM28, ADAMTS12, AKAP6, ATP1A1, BMP2, BMPER, CACNA1D, CCDC141, CDKN1A, CNTN5, COL13A1, COL1A2, COL2A1, COLEC12, CPEB2, CUX2, DGKI, DLC1, DOK4, DOK6, FBXL7, FLRT2, FN1, GRIN2A, HAS2, HECW2, HMCN1, HS3ST4, ILDR2, INPP4B, KCNIP2, KLHL14, LAMA2, LRRTM4, LSAMP, MASP1, MEF2C, MLIP, MOXD1, MYH6, MYH7, MYO1D, PDGFD, PIP4K2A, PLCB1, PLCXD3, PLN, PLXNA2, PPFIA2, PRDM16, PRSS35, RNF150, SLC2A3, SPHKAP, SPRED2, STK39, TAFA4, TNS1, VCAN

Column: 41598_2021_94732_MOESM3_ESM.xlsx-S2_C0vC3_D12vD90-Table_S2_C0vC3_D12vD90
Caption: morphogenesis”, “regulation of membrane potential”, and “extracellular matrix organization”; Supplementary Fig. S3C, Supplementary Table **S4**  Supplementary Table S2
Genes (636): A2M, ABCA1, ABCC9, ABHD2, ABTB2, ACACA, ACP6, ACSL3, ACTA2, ACTB, ACTG1, ACTN1, ACVR2B, ADAM10, ADAM23, ADAM28, ADAMTS12, ADAMTS3, ADAMTS9, ADCY1, ADCY5, ADGRL2, ADGRV1, ADRA1A, AEBP2, AFF2, AFF3, AGAP1, AGPAT5, AHNAK, AKAP6, ALDOC, ALPK2, AMOTL1, ANKH, ANKRD26, ANKRD28, ANKRD33B, ANKRD36, ANKRD36B, ANKS1B, AP1S2, APTX, ARHGAP24, ARHGAP28, ARHGAP42, ARHGAP44, ARHGAP6, ARID3A, ARID3B, ARID5B, ARL15, ARMH4, ASPH, ASPN, ASXL3, ATAD2, ATP11A, ATP1A1, ATP1B2, ATP2B4, AUH, AUTS2, B2M, BCAM, BCAS3, BCKDHB, BICC1, BICD1, BMP2, BMP7, BMPER, BMPR1A, BRWD3, BZW2, C12orf75, C7, CACNA1C, CACNA1D, CADM1, CADPS, CADPS2, CALD1, CALN1, CAMK1D, CAMK2B, CAMKMT, CAMTA1, CARMIL1, CASD1, CASK, CASQ2, CAVIN1, CBX6, CCDC138, CCDC141, CCNB1IP1, CCND1, CD151, CDC14A, CDC42EP3, CDH3, CDYL, CECR2, CHD2, CHD7, CHKA, CHST11, CKMT2, CLU, CMIP, CNN1, CNNM2, COL12A1, COL19A1, COL1A1, COL1A2, COL2A1, COL3A1, COL4A1, COL4A2, COL4A6, COL5A2, COLEC12, CPE, CPEB2, CPNE5, CPSF6, CRABP2, CREB3L2, CREM, CRIP2, CRLS1, CRYAB, CSRP3, CTNNBIP1, CTNND2, CTSC, CTTNBP2, CUX2, CXXC4, CYB5R3, DAB1, DAP, DCLK2, DDAH1, DENND1A, DENND4C, DENND5B, DKK3, DLAT, DLC1, DNAH14, DNAJC6, DNHD1, DNM1, DOCK4, DOK4, DOK6, DPF3, DSG2, DSP, DTNA, DUSP16, DUSP5, DYNC1I1, DYNC1LI1, DZIP3, E2F3, EDA, EFNA5, EGR1, EHD3, EIF3E, ELMO1, ELOVL6, ENOSF1, ENPEP, ENTPD4, ENTREP1, EPB41L1, EPB41L3, EPHB2, ERC2, ESRRG, ETNK1, FABP3, FAM13A, FAM184A, FASTKD1, FAT3, FAT4, FBN2, FBXL7, FGF10, FGF12, FGFR2, FHIT, FHL1, FKBP5, FLNA, FLRT2, FLVCR1, FN1, FNBP1L, FRMD5, FRY, FSCN1, FSD1L, FSD2, FTH1, FUBP3, FYN, FZD1, GALNT2, GAN, GDF11, GFOD1, GJA1, GJC1, GLCCI1, GLI3, GNG12, GOLM1, GPC1, GPC3, GPCPD1, GREB1, GREB1L, GRID1, GRIN2A, GRIP1, GRK3, GUCY1A2, GULP1, GXYLT2, HACE1, HAND2, HAS2, HDAC9, HECW2, HEG1, HERC4, HIBCH, HK2, HLA-B, HLA-C, HMCN1, HMGA2, HNRNPC, HNRNPU, HS6ST2, HSD17B12, HSDL2, HSPA8, HSPB1, HSPB7, HSPD1, ID2, IFITM3, IGF2, IGF2BP1, IGF2BP3, IGFBP5, IGFBP7, IGSF9B, IL1RAPL1, INPP4B, INTS6L, ITGA3, ITGA7, ITGA9, ITM2B, ITPR2, ITSN1, JAK2, JAKMIP2, JAM3, JARID2, KANK2, KAZN, KCNH7, KCNIP2, KCNIP4, KCNN2, KCNQ1, KCNT2, KDM6A, KIAA1217, KIF16B, KIZ, KLF6, KLHL14, LAMA1, LAMA2, LAMA4, LAMA5, LAMB1, LBH, LDLRAD4, LEF1, LEPR, LGALS3BP, LGMN, LHFPL2, LHFPL6, LIN28B, LIX1, LMBR1, LPCAT4, LPGAT1, LRBA, LRIG1, LRRC49, LRRC7, LRRTM4, LTBP3, LUC7L3, LYPLAL1, MACROD2, MALT1, MAML2, MAML3, MAN2A1, MANBA, MAP2K1, MAP3K1, MAPK10, MAPKBP1, MASP1, MAST4, MATN2, MATR3, MBNL2, MCF2L2, MDK, MDN1, MED12L, MEF2C, MEIS2, METTL15, MFAP4, MGAT4C, MGLL, MID1, MLIP, MLLT3, MOB1B, MT-CYB, MT-ND6, MTF2, MTR, MTSS1, MTUS1, MTUS2, MYH10, MYH6, MYH7, MYL12A, MYL12B, MYL2, MYL3, MYL9, MYO1B, MYO1D, MYO5B, MYO6, MYOCD, MYOZ2, MYRF, N4BP2, NAA25, NAA38, NALF1, NAP1L1, NARS2, NCALD, NCAM1, NCKAP5, NDRG4, NEBL, NES, NFATC2, NFIA, NFIB, NFYB, NHSL1, NID2, NINL, NIPSNAP1, NLGN1, NPM1, NPNT, NPPA, NR3C1, NR6A1, NRIP1, NSUN6, NT5C2, NTPCR, NUBPL, OBSCN, OGA, OLFML2A, P2RX1, P3H2, P4HA1, PAICS, PAM, PARVA, PBX3, PCCA, PCDH20, PCDH9, PCMTD1, PDE10A, PDE1C, PDE3A, PDE4D, PDE7A, PDGFRA, PDK1, PDLIM1, PDLIM3, PDSS2, PEA15, PFKFB3, PFKFB4, PHF6, PHKA2, PHKB, PHLDB2, PHLPP1, PIK3R1, PIP4K2A, PIP4P2, PIP5K1B, PKIG, PLCB1, PLCL1, PLCXD3, PLN, PLXDC2, PLXNA4, PLXNB2, PNISR, POPDC1, POTEF, PPFIA2, PPFIBP1, PPP1R3A, PPP3CA, PPTC7, PRELID2, PRKCH, PRKD1, PRKG1, PRKN, PROS1, PRR16, PRRX1, PRTG, PTEN, PTGFRN, PTP4A3, PTPN13, PTPRJ, PUM3, PXYLP1, PYGM, QKI, QPRT, R3HDM1, RAD51B, RALGPS2, RALYL, RAMP1, RANBP17, RARB, RBM38, RBMS3, RELN, RFX3, RGS6, RHOBTB3, RNF149, RNF150, ROBO2, ROR1, SAMD12, SAMD4A, SASH1, SC5D, SCD, SCMH1, SCN5A, SDK1, SEMA3C, SEMA6D, SETBP1, SFRP1, SGCD, SGPL1, SGPP2, SH3BGR, SH3BP4, SH3GL3, SHROOM3, SINHCAF, SIPA1L1, SIPA1L3, SLC16A1, SLC16A7, SLC1A3, SLC22A23, SLC25A36, SLC25A37, SLC27A6, SLC2A3, SLC31A1, SLC44A1, SLC44A5, SLC4A3, SLCO5A1, SLMAP, SMAD2, SMAD6, SMAD9, SMYD3, SNAP91, SORBS1, SORCS3, SOX6, SPEG, SPHKAP, SPOCK1, SPRED2, SPSB4, SPTB, SRGAP2, SRL, SRPX, ST3GAL1, STAC, STARD13, STARD9, STK26, STK38L, SUGCT, SULT1E1, SUPT3H, SV2C, SYNM, SYNPO2, TAFA4, TAGLN, TANC2, TAPBP, TARBP1, TBC1D1, TBC1D8, TBCK, TBL1X, TDRD3, TDRP, TENM2, TENM4, TET1, TGFB2, TGFBR2, TGM2, THBS1, THOC1, THSD4, TIMP1, TMEM120B, TMEM131L, TMEM135, TMEM167A, TMEM38A, TMEM41B, TMEM87A, TNS1, TOX, TRAK2, TRERF1, TRIM54, TRIM55, TRIM63, TRIM71, TRIM9, TRMT11, TRPC1, TRPC3, TSHZ2, TTLL5, TUBA1A, TYW1B, UBE3D, UBE4B, UNC5B, UNC5C, UNC79, UPF3A, UPK3B, USP45, VCAN, VWC2, VWDE, WASF1, WASF3, WDFY2, WDPCP, WDR86, WNT5A, WNT5B, WRN, WSB1, WWOX, XPO1, XPR1, XYLT1, ZCCHC7, ZMIZ1, ZNF124, ZNF146, ZNF160, ZNF197, ZNF385B, ZNF516, ZNF518A, ZNF608, ZNF609, ZNF827, ZNF91, ZYX

Column: 41598_2021_94732_MOESM3_ESM.xlsx-S2_C1vC3_D24vD90-Table_S2_C1vC3_D24vD90
Caption: morphogenesis”, “regulation of membrane potential”, and “extracellular matrix organization”; Supplementary Fig. S3C, Supplementary Table **S4**  Supplementary Table S2
Genes (406): A2M, ABCA1, ABCC9, ACACA, ACP6, ACTA2, ACTB, ACTG1, ACTN1, ACVR2B, ADAM28, ADAMTS9, ADCY5, ADGRL2, ADRA1A, AEBP2, AGPAT5, AHI1, AHNAK, ALDOC, ALPK2, AMOTL1, ANKH, ANKRD1, ANKRD26, ANKRD36, ANKS1B, ANTXR1, AP1S2, APTX, ARHGAP24, ARHGAP28, ARHGAP42, ARHGAP44, ARHGAP6, ARID3A, ARL15, ASPN, ASXL3, ATP11A, AUH, B2M, BCAM, BCO2, BMPER, C12orf75, C7, CACNA1D, CADM1, CADPS, CALD1, CALN1, CAMK1D, CAMK2B, CAMKMT, CAMTA1, CASQ2, CCDC141, CD151, CDC14A, CDC42EP3, CDIN1, CECR2, CHD2, CHKA, CHST11, CLU, CNN3, CNNM2, CNTN5, COL12A1, COL19A1, COL2A1, COL3A1, COL4A1, COL5A2, COL7A1, CPNE5, CREM, CRIP2, CRYAB, CTNND2, CTTNBP2, CYB5R3, DAP, DCLK2, DENND5B, DGKI, DIAPH3, DKK3, DLC1, DLG2, DNAH14, DNHD1, DOK4, DPF3, DSP, DTNA, DYNC1I1, EDA, EFNA5, EGR1, EHD3, ELMO1, ELOVL6, ENOSF1, ENTPD4, ENTREP1, EPB41L3, ESRRG, ETV1, FABP3, FAM13A, FAT3, FAT4, FGF10, FGF12, FHIT, FHL1, FKBP10, FLNA, FLRT2, FN1, FRY, FSD2, FTH1, FXYD6, FYN, FZD1, GAB2, GAN, GAREM1, GAS7, GFOD1, GHR, GJA1, GJC1, GLCCI1, GLI2, GLS, GOLIM4, GPC1, GPC6, GREB1, GREB1L, GRID1, GRK3, GUCY1A2, HACE1, HDAC9, HECW2, HERC4, HLA-B, HLA-C, HMCN1, HMGA2, HNRNPC, HNRNPU, HRC, HS3ST4, HS6ST2, HSDL2, HSPA8, HSPB1, IFITM3, IGF2, IGFBP5, IGFBP7, IGSF9B, IL1RAPL1, INPP4B, INTS6L, ITGA3, ITGA7, ITGA9, ITM2B, ITPR2, ITSN1, KANK2, KAZN, KCNH7, KCNIP4, KCNJ5, KCNN2, KCNQ1, KCNT2, KDM6A, KIF16B, KLF6, KLHL3, LAMA1, LAMA5, LAMB1, LBH, LCLAT1, LDLRAD4, LEPR, LGALS3BP, LHFPL2, LIN28B, LIN9, LMBR1, LRIG1, LRRC7, LYPLAL1, MALT1, MAN2A1, MANBA, MAP3K1, MAPK10, MAST4, MCEE, MCF2L2, MDK, MDN1, MED12L, MEF2C, MEIS2, MFAP4, MGAT4C, MGAT5, MGLL, MLIP, MLLT3, MMP15, MOXD1, MT-ND6, MTF2, MTHFD2L, MTR, MYH6, MYL12A, MYL12B, MYL2, MYL3, MYL9, MYO5B, MYOZ2, MYRF, N4BP2, NALF1, NCAM1, NCKAP5, NDRG4, NFIA, NFIB, NHSL1, NID1, NINL, NKX2-5, NLGN1, NPNT, NPPA, NR3C1, NR6A1, NRIP1, NSUN6, NTPCR, OBSCN, OLFML2A, OSBPL9, P2RX1, P3H2, P4HA1, PARVA, PCDH20, PCDH9, PDE10A, PDE1C, PDE3A, PDE4D, PDE7A, PDGFD, PDK1, PDLIM3, PDSS2, PEA15, PFKFB3, PFN1, PGK1, PGM3, PHKA2, PHLDB2, PIK3R1, PLCL1, PLCXD3, PLXDC2, PLXNA4, PMM2, PMS1, PRELID2, PRKCH, PRKD1, PRKG1, PRKN, PROS1, PRR16, PRRX1, PRSS35, PRTG, PTCHD4, PTGFRN, PTPN13, PTPRJ, PUM3, PXYLP1, QKI, QPRT, RAB11FIP3, RAD51B, RALGPS2, RALYL, RAMP1, RANBP17, RARB, RGS6, RHOBTB3, RNF207, ROR1, RPLP1, RPS6, RTL8C, SAMD12, SC5D, SCMH1, SCN5A, SDK1, SEMA5A, SEMA6D, SETBP1, SGCD, SGPP2, SH3BGR, SH3GL3, SH3GLB1, SIPA1L1, SLC16A1, SLC1A3, SLC22A23, SLC25A37, SLC27A6, SLC2A3, SLC44A5, SLC4A3, SLCO5A1, SMAD2, SMAD6, SMAD9, SMYD3, SNAP91, SORBS1, SORCS3, SOX6, SPEG, SPOCK1, SPSB4, SPTB, SRPX, ST3GAL1, ST6GAL1, STIM1, STK38L, SUGCT, SULT1E1, SUPT3H, SV2C, TAGLN, TAPBP, TARBP1, TDRD3, TDRP, TENM2, TENM3, TENM4, TGFB2, TGFBR2, THBS1, THSD4, TIMM10B, TIMP1, TMEM120B, TMEM131L, TMEM135, TMSB10, TNFRSF19, TNS1, TOX, TRIM24, TRIM55, TRPC1, TUBA1A, UBE3D, UNC5C, UNC79, VWC2, VWDE, WDR86, WNT5A, WNT5B, WRN, XPR1, ZCCHC7, ZNF385B, ZNF385D, ZNF91, ZSCAN30

Column: 41598_2021_94732_MOESM4_ESM.xlsx-selected_genes_D12_D24-gene
Caption: points in a training dataset (see Methods; Fig. 3A,B, Supplementary Fig. S4A-B, Supplementary Table **S3**)  Supplementary Table S3
Genes (37): ACTA1, ADAMTS12, ATP1A1, BMPER, CCDC141, CNTN5, COL2A1, DOK4, FBN2, FBXL7, FHOD3, FRMD4B, GAPDH, GOLIM4, GRIN2A, HS3ST4, INPP4B, MASP1, MEF2C, MLIP, MOXD1, MYH6, MYH7, MYO1D, PAM, PDGFD, PLN, PRSS35, PRTG, RBFOX2, RNF150, SPHKAP, STK39, SV2C, TAFA4, VCAN, WWOX

Column: 41598_2021_94732_MOESM4_ESM.xlsx-selected_genes_D24_D90-gene
Caption: points in a training dataset (see Methods; Fig. 3A,B, Supplementary Fig. S4A-B, Supplementary Table **S3**)  Supplementary Table S3
Genes (38): A2M, ACTG1, ALPK2, BMPER, C7, CALD1, COL2A1, CPNE5, CRYAB, DENND5B, EFNA5, EGR1, FGF12, HDAC9, HECW2, IGF2, LDLRAD4, MFAP4, MYH6, NCKAP5, NFIB, NLGN1, PDE1C, PDE3A, PLCL1, PRKG1, PRRX1, PRTG, RALYL, RGS6, RHOBTB3, SC5D, SOX6, STK38L, SULT1E1, TENM4, TRIM24, WNT5B

Column: 41598_2021_94732_MOESM4_ESM.xlsx-selected_genes_D14_D26-gene
Caption: points in a training dataset (see Methods; Fig. 3A,B, Supplementary Fig. S4A-B, Supplementary Table **S3**)  Supplementary Table S3
Genes (39): ADAM28, ATP13A3, BMP2, BMPER, CNTN5, COL2A1, DAB1, EZR, FBXL7, FHOD3, FLRT2, GPC3, GRIN2A, HECW2, INPP4B, ITGAV, LSAMP, MAN1C1, MEF2C, MYH6, MYH7, MYL4, MYO1D, NAV1, PIP4K2A, PLN, PRICKLE1, PRSS35, PRTG, RBFOX2, RBMS3, RNF150, ROBO2, SAMD4A, SDK1, SEMA3C, TAFA4, TANC2, VCAN

Column: 41598_2021_Article_94732.nxml--Microscope; 41598_2021_94732_MOESM6_ESM.xlsx-Sheet1-Gene
Caption: °C (250 µL per well). Custom probe sets can be found in Supplementary Table **S5**  Supplementary Table S5
Genes (10): COL2A1, ESRRG, FABP3, MEIS2, MYH6, MYH7, MYL2, MYL7, TNNT2, VCAN
